Paper: PMC10898066 (part 2 of 3)
Source: Rummagene, which extracts columns of genes from supplementary tables. Genes are given as human symbols even where the study used another organism, and not in the table's order.

Column: 40478_2024_1740_MOESM2_ESM.xlsx-PrimaryGBM_SURFME-Symbol
Genes (2254): ABCA1, ABCA12, ABCA13, ABCA2, ABCA3, ABCA4, ABCA5, ABCA6, ABCA7, ABCA8, ABCA9, ABCB1, ABCB11, ABCB4, ABCB5, ABCB9, ABCC1, ABCC10, ABCC11, ABCC12, ABCC2, ABCC3, ABCC4, ABCC5, ABCC6, ABCC8, ABCC9, ABCG1, ABCG2, ABCG4, ABHD2, ACE, ACE2, ACHE, ACKR1, ACKR2, ACKR3, ACKR4, ACP2, ACVR1, ACVR1B, ACVR1C, ACVR2A, ACVR2B, ACVRL1, ADAM10, ADAM11, ADAM12, ADAM15, ADAM17, ADAM19, ADAM20, ADAM21, ADAM22, ADAM23, ADAM28, ADAM29, ADAM33, ADAM8, ADAM9, ADCY2, ADCY3, ADCY4, ADCY5, ADCY6, ADCY7, ADCY9, ADCYAP1R1, ADGRA1, ADGRA2, ADGRA3, ADGRB1, ADGRB2, ADGRB3, ADGRD1, ADGRE1, ADGRE2, ADGRE3, ADGRE5, ADGRF1, ADGRF3, ADGRF4, ADGRF5, ADGRG1, ADGRG2, ADGRG3, ADGRG4, ADGRG6, ADGRG7, ADGRL1, ADGRL2, ADGRL3, ADGRL4, ADGRV1, ADIPOR1, ADIPOR2, ADORA1, ADORA2A, ADORA2B, ADRA1A, ADRA1B, ADRA1D, ADRA2A, ADRA2C, ADRB1, ADRB2, ADRB3, AGER, AGTR1, AGTRAP, AJAP1, ALCAM, ALG10B, ALK, ALPL, ALPP, AMHR2, AMIGO1, AMIGO2, AMIGO3, AMN, ANKH, ANO1, ANO10, ANO2, ANO3, ANO4, ANO5, ANO6, ANO7, ANO8, ANO9, ANOS1, ANPEP, ANTXR1, ANTXR2, ANXA1, ANXA13, ANXA2, ANXA4, ANXA5, ANXA9, AOC3, APCDD1, APLNR, APLP1, APLP2, APOBR, APP, AQP1, AQP11, AQP3, AQP4, AQP5, AQP6, AQP7, AREG, ARMH4, ART3, ASGR1, ASIC1, ASIC2, ASIC3, ASIC4, ASTN1, ASTN2, ATG9A, ATP11A, ATP11C, ATP13A1, ATP13A2, ATP13A3, ATP13A5, ATP1A1, ATP1A2, ATP1A3, ATP1B1, ATP1B2, ATP1B3, ATP1B4, ATP2B1, ATP2B2, ATP2B3, ATP2B4, ATP6AP2, ATP6V0A2, ATP7A, ATP8A2, ATRAID, ATRN, ATRNL1, AVPR1A, AVPR1B, AVPR2, AXL, AZGP1, BACE1, BACE2, BAMBI, BCAM, BCAN, BDKRB2, BEST1, BEST2, BEST3, BEST4, BGN, BMPR1A, BMPR1B, BMPR2, BOC, BSG, BSND, BST1, BST2, BTC, BTLA, BTN1A1, BTN2A1, BTN2A2, BTN3A1, BTN3A2, BTN3A3, BTNL8, C11orf24, C11orf87, C14orf132, C19orf18, C19orf38, C1orf159, C1orf210, C3, C3AR1, C3orf80, C5AR1, C5AR2, C5orf15, CA12, CA14, CA4, CA9, CABP7, CACHD1, CACNA1A, CACNA1C, CACNA1G, CACNA1H, CACNA1I, CACNA1S, CACNG1, CACNG2, CACNG3, CACNG4, CACNG5, CACNG6, CACNG7, CACNG8, CADM1, CADM2, CADM3, CADM4, CALCR, CALCRL, CALHM2, CALHM5, CALN1, CALY, CASD1, CATSPER1, CATSPER2, CATSPER3, CATSPERD, CATSPERE, CATSPERG, CBARP, CCKAR, CCKBR, CCR1, CCR10, CCR3, CCR4, CCR5, CCR6, CCR7, CCRL2, CD101, CD109, CD14, CD151, CD163, CD163L1, CD164, CD177, CD180, CD1D, CD200, CD200R1, CD207, CD22, CD226, CD247, CD248, CD27, CD274, CD276, CD28, CD300C, CD302, CD320, CD33, CD34, CD36, CD37, CD38, CD3G, CD4, CD40, CD44, CD46, CD47, CD5, CD53, CD55, CD58, CD59, CD6, CD63, CD68, CD7, CD70, CD72, CD74, CD79A, CD79B, CD80, CD81, CD82, CD83, CD84, CD86, CD8A, CD8B, CD9, CD93, CD96, CD99, CD99L2, CDC50A, CDCP1, CDH1, CDH10, CDH11, CDH13, CDH15, CDH17, CDH18, CDH19, CDH2, CDH20, CDH22, CDH23, CDH24, CDH26, CDH3, CDH4, CDH5, CDH6, CDH7, CDH8, CDH9, CDHR1, CDHR2, CDHR3, CDHR4, CDON, CEACAM1, CEACAM19, CELSR1, CELSR2, CELSR3, CEMIP2, CFAP95, CFL1, CFTR, CHL1, CHODL, CHPT1, CHRM1, CHRM2, CHRM3, CHRM4, CHRM5, CHRNA1, CHRNA10, CHRNA3, CHRNA4, CHRNA5, CHRNA6, CHRNA7, CHRNA9, CHRNB1, CHRNB2, CHRND, CHRNE, CKAP4, CLCA2, CLCN3, CLCNKB, CLDN1, CLDN10, CLDN11, CLDN12, CLDN14, CLDN15, CLDN16, CLDN18, CLDN19, CLDN2, CLDN20, CLDN23, CLDN24, CLDN3, CLDN4, CLDN5, CLDN6, CLDN7, CLDN9, CLDND1, CLEC1A, CLEC2B, CLEC2D, CLEC4A, CLMP, CLN3, CLPTM1, CLRN1, CLRN2, CLSTN1, CLSTN2, CLSTN3, CLTRN, CMKLR1, CMKLR2, CMTM6, CNGA1, CNNM2, CNNM3, CNNM4, CNR1, CNST, CNTFR, CNTN1, CNTN2, CNTN3, CNTN5, CNTN6, CNTNAP1, CNTNAP2, CNTNAP3, CNTNAP3B, CNTNAP4, CNTNAP5, COL13A1, COL23A1, COLEC12, COMT, CORIN, CPD, CPM, CPO, CRB1, CRB2, CRB3, CRHR1, CRIM1, CRIPTO, CRTAM, CSF1, CSF1R, CSF2RA, CSF3R, CSMD2, CSMD3, CSPG4, CSPG5, CTLA4, CTNS, CUZD1, CX3CL1, CX3CR1, CXADR, CXCL16, CXCR4, CXCR5, CYBB, CYSLTR1, CYSLTR2, DAG1, DAGLA, DAGLB, DCBLD1, DCBLD2, DCC, DCHS1, DCHS2, DCST1, DCSTAMP, DCT, DDR1, DDR2, DGCR2, DISP1, DISP2, DISP3, DLK1, DLK2, DLL1, DLL3, DLL4, DNER, DPP10, DPP4, DPP6, DRD1, DRD2, DRD4, DSC1, DSC2, DSC3, DSCAM, DSCAML1, DSG2, DSG3, DUOX1, DUOX2, DUOXA1, DYSF, EBP, ECE1, ECSCR, EDA, EDA2R, EDNRA, EDNRB, EFNA1, EFNA2, EFNA3, EFNA4, EFNA5, EFNB1, EFNB2, EFNB3, EGF, EGFR, ELAPOR1, ELAPOR2, ELFN1, ELFN2, EMB, EMCN, EMP1, EMP2, EMP3, ENG, ENPEP, ENPP1, ENPP3, ENPP4, ENPP5, ENPP6, ENTPD1, ENTPD2, ENTPD3, ENTPD6, ENTPD8, EPCAM, EPGN, EPHA1, EPHA10, EPHA2, EPHA3, EPHA4, EPHA5, EPHA7, EPHA8, EPHB1, EPHB2, EPHB3, EPHB4, EPHB6, EPOR, EQTN, ERBB2, ERBB3, ERBB4, EREG, ERMAP, ERMP1, ERVMER34-1, ERVV-1, ERVV-2, ERVW-1, ESAM, ESYT3, EVA1C, EVC, EVC2, EVI2A, EVI2B, F11R, F2R, F2RL1, F2RL2, F2RL3, F3, FAIM2, FAM168B, FAM171A1, FAM171A2, FAM171B, FAM174A, FAM174B, FAP, FAS, FAT1, FAT2, FAT3, FAT4, FCER1G, FCGR1A, FCGR2A, FCGR2B, FCGR3A, FCGRT, FCRL6, FFAR4, FGFR1, FGFR2, FGFR3, FGFR4, FGFRL1, FKRP, FLRT1, FLRT2, FLRT3, FLT1, FLT3, FLT3LG, FLT4, FLVCR1, FLVCR2, FNDC10, FNDC4, FNDC5, FOLH1, FOLR1, FOLR2, FPR1, FPR3, FRAS1, FREM2, FRRS1, FURIN, FXYD1, FXYD3, FZD1, FZD2, FZD3, FZD4, FZD5, FZD6, FZD7, FZD8, FZD9, GABBR1, GABBR2, GABRA1, GABRA2, GABRA3, GABRA4, GABRA5, GABRB1, GABRB2, GABRB3, GABRD, GABRE, GABRG1, GABRG2, GABRG3, GABRP, GABRR1, GABRR2, GALR1, GALR2, GALR3, GAS1, GDPD2, GDPD5, GFRA1, GFRA2, GFRA3, GFY, GGT1, GGT7, GHR, GHRHR, GINM1, GIPR, GJA1, GJA3, GJA9, GJB1, GJB2, GJB3, GJB6, GJC1, GJC2, GJC3, GJD3, GJD4, GLDN, GLIPR1, GLIPR1L1, GLMP, GLP1R, GLRA2, GLRA3, GLRB, GP1BA, GP1BB, GP5, GP6, GPA33, GPBAR1, GPC1, GPC2, GPC3, GPC4, GPC5, GPC6, GPER1, GPM6A, GPM6B, GPNMB, GPR101, GPR107, GPR108, GPR12, GPR132, GPR135, GPR137, GPR137B, GPR137C, GPR139, GPR143, GPR146, GPR15, GPR150, GPR151, GPR153, GPR155, GPR156, GPR157, GPR158, GPR160, GPR161, GPR162, GPR17, GPR173, GPR174, GPR176, GPR18, GPR180, GPR183, GPR19, GPR20, GPR22, GPR27, GPR3, GPR34, GPR35, GPR37, GPR37L1, GPR39, GPR4, GPR45, GPR50, GPR52, GPR55, GPR61, GPR62, GPR63, GPR65, GPR68, GPR75, GPR78, GPR83, GPR84, GPR85, GPR87, GPR88, GPRC5A, GPRC5B, GPRC5C, GPRC5D, GRAMD1B, GRIA1, GRIA2, GRIA3, GRIA4, GRID1, GRID2, GRIK1, GRIK2, GRIK3, GRIK4, GRIK5, GRIN1, GRIN2A, GRIN2B, GRIN2C, GRIN2D, GRIN3B, GRM1, GRM2, GRM3, GRM4, GRM5, GRM7, GRM8, GRPR, GSG1, GSG1L, GYPC, HAS2, HAS3, HAVCR1, HAVCR2, HBEGF, HCAR1, HCAR3, HCN1, HCN2, HCN3, HCN4, HCRTR1, HCST, HEG1, HEPACAM, HEPACAM2, HEPH, HFE, HHLA2, HLA-A, HLA-B, HLA-C, HLA-DMA, HLA-DMB, HLA-DOA, HLA-DOB, HLA-DPA1, HLA-DPB1, HLA-DQA1, HLA-DQA2, HLA-DQB2, HLA-DRA, HLA-DRB1, HLA-DRB5, HLA-F, HLA-G, HM13, HPN, HRH1, HRH2, HRH3, HRH4, HSP90AA1, HSP90AB1, HSPA2, HSPA5, HSPA8, HTR1A, HTR1B, HTR1D, HTR2A, HTR2B, HTR3A, HTR3B, HTR3C, HTR4, HTR5A, HTR6, HTR7, HVCN1, HYAL2, ICAM1, ICAM2, ICAM3, ICAM4, ICAM5, ICOSLG, IFITM1, IFITM10, IFITM2, IFITM3, IFNAR1, IFNAR2, IFNGR1, IFNGR2, IFNLR1, IGDCC3, IGDCC4, IGF1R, IGF2R, IGFLR1, IGSF1, IGSF11, IGSF21, IGSF3, IGSF5, IGSF6, IGSF8, IGSF9, IGSF9B, IL10RA, IL10RB, IL11RA, IL12RB1, IL12RB2, IL13RA1, IL13RA2, IL15RA, IL17RA, IL17RB, IL17RC, IL17RD, IL17RE, IL18R1, IL1R1, IL1R2, IL1RAP, IL1RAPL1, IL1RAPL2, IL20RA, IL20RB, IL21R, IL22RA1, IL27RA, IL2RB, IL2RG, IL31RA, IL33R, IL36R, IL3RA, IL4R, IL5RA, IL6R, IL6ST, IL7R, IL9R, ILDR1, IMPG2, INSR, INSRR, IRAG1, ISLR2, ITFG1, ITGA1, ITGA10, ITGA11, ITGA2, ITGA2B, ITGA3, ITGA4, ITGA5, ITGA6, ITGA7, ITGA8, ITGA9, ITGAE, ITGAL, ITGAM, ITGAV, ITGAX, ITGB1, ITGB2, ITGB3, ITGB4, ITGB5, ITGB6, ITGB7, ITGB8, ITM2B, ITM2C, ITPRIP, IYD, IZUMO1, IZUMO1R, JAG1, JAG2, JAM2, JAM3, JAML, KCNA1, KCNA2, KCNA3, KCNA4, KCNA5, KCNA6, KCNB1, KCND2, KCNG1, KCNG3, KCNG4, KCNH1, KCNH2, KCNH5, KCNJ1, KCNJ10, KCNJ12, KCNJ16, KCNJ3, KCNJ4, KCNJ5, KCNK1, KCNK4, KCNK5, KCNK9, KCNMA1, KCNMB1, KCNMB2, KCNMB3, KCNMB4, KCNQ1, KCNQ2, KCNQ3, KCNQ4, KCNQ5, KCNS1, KCNS3, KCNT2, KCNU1, KDR, KEL, KIAA0319, KIAA0319L, KIAA1549L, KIRREL1, KIRREL2, KIRREL3, KISS1R, KIT, KITLG, KL, KLRC1, KLRC2, KLRC3, KLRD1, KLRG1, KLRK1, KREMEN1, KREMEN2, L1CAM, LAG3, LAIR1, LAMP1, LAMP2, LAMP3, LAMP5, LAT, LAT2, LAX1, LAYN, LCT, LDLR, LDLRAD3, LDLRAD4, LEPR, LGR4, LGR5, LGR6, LHCGR, LHFPL1, LHFPL4, LHFPL5, LIFR, LILRB3, LILRB4, LIME1, LINGO1, LINGO3, LINGO4, LMAN2, LMAN2L, LMBR1, LMBR1L, LMBRD1, LMBRD2, LNPEP, LPAR1, LPAR2, LPAR3, LPAR4, LPAR5, LPAR6, LPL, LRFN1, LRFN2, LRFN3, LRFN4, LRIG1, LRIG2, LRIG3, LRIT3, LRP1, LRP10, LRP11, LRP12, LRP1B, LRP2, LRP3, LRP4, LRP5, LRP6, LRP8, LRRC15, LRRC24, LRRC25, LRRC26, LRRC32, LRRC37A, LRRC37A2, LRRC37A3, LRRC37B, LRRC3B, LRRC4, LRRC4B, LRRC4C, LRRC8A, LRRC8B, LRRC8C, LRRC8D, LRRC8E, LRRN1, LRRN2, LRRN3, LRRN4, LRRN4CL, LRRTM1, LRRTM2, LRRTM3, LRRTM4, LRTM1, LRTM2, LSAMP, LSMEM1, LSR, LTB4R, LTB4R2, LTBR, LTK, LY6E, LY6G5B, LY6G5C, LY6G6C, LY6H, LY6K, LY75, LYNX1, LYPD1, LYPD3, LYPD5, LYPD6, LYPD6B, LYSMD3, LYVE1, M6PR, MAG, MAGT1, MALRD1, MAMDC4, MANSC1, MANSC4, MARVELD1, MARVELD2, MC1R, MC4R, MC5R, MCAM, MCHR1, MCOLN1, MCOLN2, MCOLN3, MDGA1, MDGA2, MEGF10, MEGF11, MEGF8, MEGF9, MELTF, MEP1B, MERTK, MET, MFAP3, MFAP3L, MFRP, MFSD11, MFSD12, MFSD2A, MFSD2B, MFSD6, MFSD8, MICB, MILR1, MINAR1, MIP, MME, MMP14, MMP16, MMP17, MMP24, MMP25, MOG, MOSMO, MPEG1, MPL, MPZ, MPZL1, MPZL2, MPZL3, MR1, MRC2, MRGPRE, MRGPRF, MRGPRX3, MS4A2, MS4A6A, MSLN, MSR1, MST1R, MTNR1A, MTNR1B, MUC1, MUC12, MUC13, MUC20, MUC22, MUC3A, MUC4, MUCL3, MUSK, MXRA8, MYADM, MYOF, NAALAD2, NAALADL1, NAGPA, NALCN, NCAM1, NCAM2, NCMAP, NCR3, NCR3LG1, NCSTN, NECTIN1, NECTIN2, NECTIN3, NECTIN4, NEGR1, NEMP1, NEO1, NETO1, NETO2, NFAM1, NFASC, NGFR, NIPA1, NIPA2, NIPAL1, NIPAL2, NIPAL3, NIPAL4, NKAIN1, NKAIN2, NKAIN3, NLGN1, NLGN2, NLGN3, NLGN4X, NLGN4Y, NMBR, NMUR1, NMUR2, NOTCH1, NOTCH2, NOTCH3, NOTCH4, NOX4, NPC1, NPC1L1, NPFFR1, NPHS1, NPR1, NPR2, NPR3, NPTN, NPTXR, NPY1R, NPY2R, NPY4R, NRCAM, NRG1, NRG2, NRG3, NRG4, NRN1, NRN1L, NRP1, NRP2, NRROS, NRXN1, NRXN2, NRXN3, NT5E, NTM, NTNG1, NTNG2, NTRK1, NTRK2, NTRK3, NTSR1, NTSR2, NUP210, NUP210L, OCLN, OMG, OPALIN, OPCML, OPN1SW, OPN3, OPN4, OPRD1, OPRL1, OPRM1, OR13A1, OR1F1, OR1L8, OR2AE1, OR2AG2, OR2B6, OR2C1, OR2F1, OR2L13, OR2L2, OR2L3, OR2L5, OR2M3, OR2M4, OR4A16, OR4C6, OR4D1, OR4N4, OR51E2, OR52I2, OR52N2, OR7C1, OR7D2, OSMR, OSTM1, OTOA, OTOF, OXGR1, OXTR, P2RX3, P2RX4, P2RX5, P2RX6, P2RX7, P2RY1, P2RY11, P2RY12, P2RY13, P2RY14, P2RY2, P2RY4, P2RY6, P4HB, PAG1, PAM, PANX1, PANX2, PAQR5, PAQR6, PAQR7, PAQR8, PAQR9, PARM1, PCDH1, PCDH10, PCDH11X, PCDH11Y, PCDH12, PCDH15, PCDH17, PCDH18, PCDH19, PCDH7, PCDH8, PCDH9, PCDHA1, PCDHA10, PCDHA11, PCDHA12, PCDHA13, PCDHA2, PCDHA3, PCDHA4, PCDHA5, PCDHA6, PCDHA7, PCDHA8, PCDHA9, PCDHAC1, PCDHAC2, PCDHB1, PCDHB10, PCDHB11, PCDHB12, PCDHB13, PCDHB14, PCDHB15, PCDHB2, PCDHB3, PCDHB4, PCDHB5, PCDHB6, PCDHB7, PCDHB8, PCDHB9, PCDHGA1, PCDHGA10, PCDHGA11, PCDHGA12, PCDHGA2, PCDHGA3, PCDHGA4, PCDHGA5, PCDHGA6, PCDHGA7, PCDHGA8, PCDHGA9, PCDHGB1, PCDHGB2, PCDHGB3, PCDHGB4, PCDHGB5, PCDHGB6, PCDHGB7, PCDHGC3, PCDHGC4, PCDHGC5, PCNX1, PCNX2, PCSK5, PDCD1LG2, PDGFRA, PDGFRB, PDPN, PEAR1, PGAP1, PGAP6, PHEX, PI16, PIEZO1, PIEZO2, PIGO, PIGR, PIGT, PIK3IP1, PILRA, PILRB, PKD1, PKD1L1, PKD1L3, PKD2, PKD2L1, PKDREJ, PKHD1, PKHD1L1, PLA2R1, PLAU, PLAUR, PLB1, PLD5, PLET1, PLGRKT, PLP1, PLPP1, PLPP2, PLPP3, PLPP5, PLPPR1, PLPPR4, PLPPR5, PLSCR1, PLVAP, PLXDC1, PLXDC2, PLXNA1, PLXNA2, PLXNA3, PLXNA4, PLXNB1, PLXNB2, PLXNB3, PLXNC1, PLXND1, PMEL, PMEPA1, PMP22, PODXL, PODXL2, POPDC1, PRIMA1, PRLR, PRND, PRNP, PROCR, PROKR1, PROM1, PROM2, PRPH2, PRR7, PRRG1, PRRG2, PRRT1, PRRT2, PRRT3, PRSS8, PRTG, PSCA, PSEN1, PSEN2, PTAFR, PTCH1, PTCH2, PTCHD1, PTCHD4, PTGDR2, PTGER1, PTGER2, PTGER3, PTGER4, PTGFR, PTGFRN, PTGIR, PTH1R, PTH2R, PTK7, PTPRA, PTPRB, PTPRC, PTPRD, PTPRE, PTPRF, PTPRG, PTPRH, PTPRJ, PTPRK, PTPRM, PTPRN, PTPRN2, PTPRO, PTPRQ, PTPRR, PTPRS, PTPRT, PTPRU, PTPRZ1, PTTG1IP, PVR, QRFPR, QSOX1, QSOX2, RAET1E, RAET1G, RAET1L, RAMP1, RAMP2, RAMP3, RECK, RELL1, RELT, RET, RGMA, RGMB, RGR, RHAG, RHBDF2, RHBDL2, RHBG, RNF128, RNF13, RNF130, RNF149, RNF150, RNF167, RNF43, RNFT1, ROBO1, ROBO2, ROBO3, ROR1, ROR2, RPN1, RPRM, RPRML, RRH, RTN4R, RTN4RL1, RTN4RL2, RTP1, RTP2, RXFP1, RXFP4, RYK, S1PR1, S1PR2, S1PR3, S1PR5, SCAMP5, SCAP, SCARA5, SCARB1, SCARB2, SCARF1, SCARF2, SCN11A, SCN1A, SCN1B, SCN2A, SCN2B, SCN3A, SCN3B, SCN4A, SCN4B, SCN5A, SCN7A, SCN8A, SCN9A, SCNN1A, SCNN1B, SCNN1D, SCNN1G, SDC1, SDC2, SDC3, SDC4, SDK1, SDK2, SECTM1, SELL, SELPLG, SEMA4A, SEMA4B, SEMA4C, SEMA4D, SEMA4F, SEMA4G, SEMA5A, SEMA5B, SEMA6A, SEMA6B, SEMA6C, SEMA6D, SEMA7A, SERINC1, SERINC2, SERINC3, SERINC4, SERINC5, SEZ6, SEZ6L2, SGCA, SGCB, SGCD, SGCE, SGCG, SHH, SHISA4, SHISA6, SHISA7, SHISA8, SHISA9, SHISAL1, SIDT1, SIDT2, SIGIRR, SIGLEC1, SIGLEC14, SIGLEC15, SIGLEC8, SIRPA, SIRPB1, SLAMF7, SLAMF8, SLAMF9, SLC10A3, SLC10A4, SLC10A5, SLC10A6, SLC10A7, SLC11A1, SLC11A2, SLC12A1, SLC12A2, SLC12A3, SLC12A4, SLC12A5, SLC12A6, SLC12A7, SLC12A8, SLC12A9, SLC13A3, SLC13A4, SLC13A5, SLC14A1, SLC14A2, SLC15A1, SLC15A2, SLC15A3, SLC15A4, SLC16A1, SLC16A12, SLC16A2, SLC16A3, SLC16A4, SLC16A5, SLC16A6, SLC16A7, SLC16A8, SLC17A5, SLC17A6, SLC17A7, SLC17A8, SLC17A9, SLC18A1, SLC18A3, SLC19A1, SLC19A2, SLC19A3, SLC1A1, SLC1A2, SLC1A3, SLC1A4, SLC1A5, SLC1A6, SLC20A2, SLC22A1, SLC22A13, SLC22A14, SLC22A15, SLC22A17, SLC22A23, SLC22A3, SLC22A4, SLC22A5, SLC22A7, SLC23A1, SLC23A2, SLC24A1, SLC24A2, SLC24A3, SLC24A4, SLC24A5, SLC26A1, SLC26A11, SLC26A2, SLC26A4, SLC26A6, SLC26A7, SLC26A8, SLC26A9, SLC27A1, SLC27A6, SLC28A1, SLC28A3, SLC29A1, SLC29A2, SLC29A3, SLC29A4, SLC2A1, SLC2A10, SLC2A11, SLC2A12, SLC2A13, SLC2A14, SLC2A2, SLC2A3, SLC2A4, SLC2A5, SLC2A6, SLC2A8, SLC2A9, SLC30A1, SLC30A10, SLC30A5, SLC31A1, SLC33A1, SLC34A1, SLC34A2, SLC34A3, SLC35A5, SLC35F4, SLC35G1, SLC35G2, SLC36A1, SLC36A3, SLC36A4, SLC37A1, SLC37A2, SLC37A3, SLC38A1, SLC38A11, SLC38A12, SLC38A2, SLC38A4, SLC38A5, SLC38A8, SLC38A9, SLC39A1, SLC39A10, SLC39A11, SLC39A12, SLC39A14, SLC39A2, SLC39A3, SLC39A4, SLC39A5, SLC39A6, SLC39A8, SLC39A9, SLC3A1, SLC3A2, SLC40A1, SLC41A1, SLC41A2, SLC41A3, SLC43A1, SLC43A2, SLC43A3, SLC44A1, SLC44A2, SLC44A3, SLC44A4, SLC44A5, SLC45A2, SLC45A4, SLC46A1, SLC46A3, SLC47A1, SLC47A2, SLC49A3, SLC49A4, SLC4A10, SLC4A11, SLC4A2, SLC4A3, SLC4A4, SLC4A5, SLC4A7, SLC4A8, SLC4A9, SLC51A, SLC51B, SLC52A1, SLC52A2, SLC52A3, SLC5A1, SLC5A10, SLC5A11, SLC5A12, SLC5A2, SLC5A3, SLC5A4, SLC5A5, SLC5A6, SLC5A9, SLC60A1, SLC60A2, SLC61A1, SLC66A1, SLC67A1, SLC6A1, SLC6A11, SLC6A12, SLC6A13, SLC6A15, SLC6A16, SLC6A17, SLC6A2, SLC6A20, SLC6A3, SLC6A4, SLC6A6, SLC6A8, SLC6A9, SLC71A1, SLC7A1, SLC7A10, SLC7A11, SLC7A14, SLC7A2, SLC7A3, SLC7A4, SLC7A5, SLC7A6, SLC7A9, SLC8A1, SLC8A2, SLC8A3, SLC8B1, SLC9A1, SLC9A2, SLC9A3, SLC9A4, SLC9A6, SLC9A7, SLC9D1, SLCO1A2, SLCO1B3, SLCO1C1, SLCO2A1, SLCO2B1, SLCO3A1, SLCO4A1, SLCO4C1, SLCO5A1, SLITRK1, SLITRK2, SLITRK3, SLITRK4, SLITRK5, SLITRK6, SLMAP, SMAGP, SMIM1, SMO, SMPDL3B, SORCS1, SORCS2, SORCS3, SORL1, SORT1, SPINT2, SPN, SPNS2, SPNS3, SPPL2A, SPPL2B, SPRN, SSPN, SSR1, SSTR1, SSTR2, STAB1, STAB2, STBD1, STIM1, STIMATE, STRA6, STS, STT3B, STX1A, SUCNR1, SUCO, SUSD1, SUSD2, SUSD4, SUSD5, SUSD6, SV2A, SV2B, SV2C, SVOPL, SYNDIG1, SYNPR, SYP, SYPL1, SYT8, TACR1, TACR2, TARM1, TAS1R1, TAS1R3, TAS2R10, TAS2R14, TAS2R19, TAS2R20, TAS2R3, TAS2R31, TAS2R4, TAS2R43, TAS2R46, TAS2R5, TAS2R50, TBXA2R, TCIRG1, TCTN2, TCTN3, TECTA, TECTB, TEK, TENM1, TENM2, TENM3, TENM4, TEX101, TFPI, TFR2, TFRC, TGFA, TGFBR1, TGFBR2, TGFBR3, TGOLN2, THBD, THBS1, THSD1, THSD7A, THSD7B, THY1, TIE1, TIGIT, TIMD4, TLCD1, TLR1, TLR10, TLR2, TLR3, TLR4, TLR5, TLR6, TLR7, TLR9, TM4SF1, TM4SF18, TM4SF20, TM4SF4, TM7SF3, TM9SF1, TM9SF2, TM9SF3, TM9SF4, TMC1, TMC4, TMC5, TMC7, TMED1, TMED7, TMEFF1, TMEFF2, TMEM102, TMEM106A, TMEM106B, TMEM108, TMEM116, TMEM117, TMEM119, TMEM123, TMEM130, TMEM131L, TMEM132A, TMEM132B, TMEM132C, TMEM132D, TMEM132E, TMEM140, TMEM145, TMEM150A, TMEM150C, TMEM154, TMEM158, TMEM161A, TMEM170B, TMEM171, TMEM178A, TMEM178B, TMEM179B, TMEM182, TMEM184A, TMEM217, TMEM219, TMEM231, TMEM245, TMEM25, TMEM255A, TMEM255B, TMEM26, TMEM266, TMEM37, TMEM59, TMEM62, TMEM63A, TMEM63B, TMEM63C, TMEM65, TMEM67, TMEM87A, TMEM87B, TMEM8B, TMEM9, TMEM95, TMEM9B, TMIGD2, TMIGD3, TMPRSS11E, TMPRSS13, TMPRSS15, TMPRSS2, TMPRSS5, TMPRSS7, TMPRSS9, TMX3, TMX4, TNF, TNFRSF10A, TNFRSF10B, TNFRSF10C, TNFRSF10D, TNFRSF11A, TNFRSF12A, TNFRSF13C, TNFRSF14, TNFRSF19, TNFRSF1A, TNFRSF1B, TNFRSF21, TNFRSF25, TNFRSF4, TNFRSF8, TNFRSF9, TNFSF10, TNFSF12, TNFSF13B, TNFSF15, TNFSF18, TNFSF4, TNFSF8, TP53I13, TPBG, TPBGL, TPCN1, TPRA1, TRABD2A, TRABD2B, TRARG1, TRAT1, TREH, TREM2, TRHDE, TRIL, TRPA1, TRPC4, TRPC5, TRPC6, TRPC7, TRPM1, TRPM2, TRPM3, TRPM4, TRPM6, TRPM7, TRPM8, TRPV1, TRPV2, TRPV3, TRPV4, TSHR, TSPAN1, TSPAN10, TSPAN11, TSPAN12, TSPAN13, TSPAN14, TSPAN15, TSPAN16, TSPAN17, TSPAN18, TSPAN2, TSPAN3, TSPAN31, TSPAN32, TSPAN33, TSPAN4, TSPAN5, TSPAN6, TSPAN7, TSPAN9, TTYH1, TTYH2, TTYH3, TXNDC15, TYRO3, TYROBP, UBAC2, UGT8, ULBP1, ULBP2, ULBP3, UMODL1, UNC5A, UNC5B, UNC5C, UNC5D, UNC93B1, UPK1A, UPK2, UPK3B, UPK3BL1, USH2A, VANGL1, VANGL2, VASN, VCAM1, VIPR1, VLDLR, VMP1, VN1R1, VN1R2, VNN1, VNN2, VSIG1, VSIG10, VSIG10L, VSIG2, VSIR, VSTM4, VTCN1, XKR3, XKR8, XPNPEP2, XPR1, ZACN, ZDHHC11, ZDHHC11B, ZDHHC21, ZDHHC5, ZFYVE27, ZNRF3, ZP1, ZP3, ZP4, ZPLD1
